Paper: PMC11592385
Gene lists read by software from the paper's tables and supplementary files (Rummagene). Names were converted to human gene symbols, whatever the organism studied; row order is not kept.

Column: biomedicines-12-02469.nxml-Table_1-Gene
Genes (12): ALDH1A2, COLGALT2, DOT1L, GDF5, GLIS3, MCF2L, MGP, PLEC, RUNX2, RWDD2B, SMAD3, TGFB1
